Paper: PMC9892284
Source: Rummagene, which extracts columns of genes from supplementary tables. Genes are given as human symbols even where the study used another organism, and not in the table's order.

Column: GEPI-47-26.nxml--Unnamed_4
Caption: of genes with informative annotations found, as evidenced from the top right of Figure **4**  Posterior mean (95% credibility interval) for annotation coefficientsFN1ACTN3F3CEP70CRABP1RFTN1LOC10…CHST6MICU3KCNIP1
Genes (9): ACTN3 CCDC85A CEP70 CRABP1 F3 FN1 LRGUK MSLN RAB3C

Column: GEPI-47-26.nxml--Name
Genes (9): ACTN3 CEP70 CHST6 CRABP1 F3 FN1 KCNIP1 MICU3 RFTN1
